Source: Rummagene, which extracts columns of genes from supplementary tables. Genes are given as human symbols even where the study used another organism, and not in the table's order.

Genes (285): TK2, ZDHHC18, LIMK2, SH3BP5, APOBEC3G, JAK3, NIBAN1, BAZ1A, ADAR, SAMD9, LRRC8B, GBP6, IL15RA, HSP90B1, BTG1, ARG2, HERC6, TREML2, CD55, ZFHX3, FKBP5, CKAP4, NOP53, ANKRD22, MAFB, SHROOM4, ETV7, GBP3, SLC2A3, LTF, SLFN13, MMP9, GASK1B, PI4K2B, HK3, PIK3CD, LASP1, ANXA3, TRIM25, PLSCR1, CLU, GPR160, PARP12, IL1R1, IFITM1, IFIT2, GPR84, ALOX5AP, PIK3AP1, TYMP, TRIM14, GLRX, DDIT3, SLC25A6, ZNFX1, VAV1, IL4R, ADM, PFKFB3, NFIL3, SOCS3, LCN2, NCF1, CNP, TRPM2, PTX3, SERPINB1, ISG15, SAMSN1, MYD88, CD177, PPBP, ZNF267, OAS2, ACSL1, NCAM1, XAF1, ZCCHC2, GNS, S100A8, CGAS, CISH, RNF19B, GBP1, NLRC5, FOSB, SPTBN1, GRINA, TNIP1, MOV10, LGMN, TNK2, THBS1, RNASE10, CXCL10, MMP8, DNM1, DHX58, TNIP3, OASL, TNIP2, MICAL2, JUP, MR1, BASP1, MAPKAPK2, LTB4R, CCND3, FTL, HCK, IFI44, CTSL, SECTM1, S100A9, N4BP1, KCNJ2, CTSD, PLA2G4C, SPECC1, C3AR1, TRAFD1, TMEM123, DTX3L, PLCB2, PIM3, NFKBIA, ABCA1, IL1RAP, RIGI, ISG20, SELENOP, TDRD7, TRANK1, HERC5, CST3, IL2RA, NFE2, CD38, RHBDF2, FCHO2, IFIT1, HSPB1, RNF213, GIMAP4, LAPTM4B, STEAP4, FPR1, APOL6, IFI16, IFI35, EIF3L, PRKCB, MX1, TYROBP, PLEK, ADAMDEC1, SLC25A37, CORO2A, CSF2RB, GK, FAM20A, HSPA5, IVNS1ABP, HSH2D, AHR, FNDC3B, SLC16A3, SIRPG, BIRC3, IRAK2, RSAD2, GLUL, RPS3A, MYOF, LGALS3BP, OSBPL1A, RAB8A, EHD1, TMT1B, PARP10, DDX60, KCNJ15, STAP1, IFIT1B, TLR2, PARP14, SLA, CCL2, PLAC8, CYP27A1, SELL, CD63, OLFM4, CXCR1, IFIT5, IFIH1, FFAR2, MPO, ADGRG3, SLC39A8, SNX18, IGF2R, KLF4, PLVAP, BCL2A1, CYBRD1, IL18RAP, CPEB4, SEL1L3, TNFAIP3, SERPING1, CEBPB, SRGAP2, FAM107B, CFLAR, PIM1, APOL2, MXD1, CMPK2, PTPN1, CHMP5, GCH1, S100P, CD59, TRIB1, SLFN5, TGIF2, EPSTI1, STAT1, IFIT3, CD164, CD274, NAPSA, PML, LMNB1, SAMD9L, ICAM1, DDX60L, CALR, ALPL, SIGLEC1, PAG1, DYSF, RIN2, CD74, CCL8, JAML, PHF11, MCEMP1, SAT1, MMP25, SDC3, FBXO6, STAT2, MARCO, APOBEC3H, STOM, VNN2, CNDP2, KCTD14, CASP5, OAS1, PRKACB, STX11, TNFAIP6, PARP9, AP1S2, TRIM5, CPVL, NBN, IDO1, PLAAT3, IFI44L, NAPA, PATL1, TGFBI, ADGRE1, PLCB1, SPATS2L, CSF3R, ATP6V1C1, HMOX1, LITAF, TRIM21, NMI
Column: table_2.xls-Sheet1-Unnamed_1
Caption: Click here for additional data file

Genes (295): CYP27A1, PIK3AP1, AP1S2, ISG15, CNP, SERPINA1, S100P, GCH1, HSPA5, SLFN13, CKAP4, JUP, STAT2, HMOX1, IRF7, ADGRE1, CGAS, PLAAT3, NFE2, PATL1, CST3, OLFM4, PARP14, STX11, RPS4Y2, SPTBN1, APOL2, CCL4L1, EHD1, AHR, CEBPB, CSF3R, PLSCR1, RNF19B, MICAL2, MMP9, ADGRG3, TDRD7, CTSL, KLF4, CORO2A, SLC2A3, SECTM1, TNIP1, SLC25A6, BTG1, PTPN1, BIRC3, NOP53, SDC3, HSPB1, JAML, ANXA3, LTB4R, HCK, RHBDF2, GPR160, RPS3A, ALPL, NAPSA, LTF, GBP1, IFIH1, AGK, S100A8, CSF2RB, SOCS3, NLRC5, JAK3, EPSTI1, PLCB1, THBS1, DDX60, SPATS2L, SAT1, MOV10, NCAM1, ATP6V1C1, DYSF, SELENOP, RIN2, PAG1, FOSB, ANKRD22, TYMP, GBP6, SPECC1, TRIM14, SBNO2, FBXO6, PLCB2, FKBP5, GPR84, MAPKAPK2, GRINA, GIMAP4, SHROOM4, FTL, GASK1B, LGMN, CXCR1, TRIM21, CYBRD1, MMP25, STOM, FAM20A, TRPM2, IFIT2, SLC16A3, CD59, TRIM5, MYD88, PLEK, NFKBIA, KCTD14, ADAMDEC1, TNIP2, IFIT1B, STEAP4, APOBEC3H, CALR, CISH, CPVL, TYROBP, S100A9, EIF3L, IFI35, MCEMP1, CMPK2, NIBAN1, CD177, TGFBI, IVNS1ABP, CFLAR, FLOT1, MYOF, ISG20, PARP12, LASP1, SIRPG, CFD, SAMD9L, TMEM123, LCN2, RNASE10, TK2, FAM107B, NCF1, CD38, SLC25A37, ICAM1, MARCO, SIGLEC1, SAMD9, IDO1, IRAK2, PI4K2B, IFIT1, FNDC3B, PIK3CD, CCL2, MAFB, IL1R1, C3AR1, PARP10, OSBPL1A, LIMK2, SLA, MMP8, TNFAIP3, BAZ1A, CTSD, NBN, PTX3, ZNF267, STAP1, SEL1L3, IFITM1, PLAC8, PFKFB3, IL2RA, IFIT3, CD63, TRAFD1, DDIT3, SELL, ABCA1, MXD1, CLU, TRIB1, DHX58, SAMSN1, ZNFX1, SNX18, HERC6, FCHO2, TNIP3, CCND3, N4BP1, PRKCB, ETV7, SH3BP5, TNFAIP6, BASP1, SERPING1, MX1, CCL8, ARG2, GNS, CD274, CPEB4, RIGI, IFI44, PIM3, ALOX5AP, TLR2, LITAF, OAS1, TREML2, ZDHHC18, IL15RA, XAF1, FFAR2, GBP3, RSAD2, SLC39A8, GLUL, PML, TAP1, HERC5, PLVAP, SERPINB1, HSH2D, DDX60L, APOL6, OASL, RAB8A, PRKACB, SOD2, TNK2, GLRX, NMI, VNN2, NFIL3, OAS2, TRANK1, KCNJ2, IFI44L, PLA2G4C, FPR1, VAV1, CD74, ACSL1, SRGAP2, CASP5, IFI16, ZFHX3, IL1RAP, PHF11, HSP90B1, MR1, IL18RAP, KCNJ15, MPO, BCL2A1, IFIT5, PARP9, RNF213, CHMP5, LRRC8B, CD55, ADAR, CD164, LAPTM4B, GK, CNDP2, ZCCHC2, ADM, SLFN5, LMNB1, LGALS3BP, DNM1, IL4R, NAPA, TMT1B, IGF2R, CXCL10, PPBP, APOBEC3G, TRIM25, HK3, PIM1, TGIF2, DTX3L, STAT1
Column: table_2.xls-Sheet1-Unnamed_2
Caption: Click here for additional data file

Paper: PMC5662559
